Paper: PMC2775638
Gene lists read by software from the paper's tables and supplementary files (Rummagene). Names were converted to human gene symbols, whatever the organism studied; row order is not kept.

Column: pone.0007888.s013.xls-tab1-Unnamed_3
Caption: than at the population level; a list of these candidate regions is provided in **Table S3**  List of the candidate regions for recent positive selection identified in the regional-level analyses, including the chromosome, start and end positions, HGNC gene ID, and regions (and signal rank) for which a positive signal was obtained.(0.07 MB XLS)  Click here for additional data file
Genes (143): AAK1, ABCA4, ACOXL, ADGRB3, ADGRF4, AGBL4, ALK, ANXA5, APBA2, ARPP21, ATXN10, BLK, CACNA1C, CADPS, CCDC141, CDH10, CDH18, CELF2, CLSTN2, CNTN5, CNTNAP2, COL11A1, CPA6, CPLX2, CRB1, CRMP1, CTNNA2, CTNND2, CYBRD1, DAPK2, DCANP1, DCC, DMRT1, DOCK2, DOCK8, DOK5, DPP10, EDAR, EML4, ENPP2, EPB41L4A, EPHA5, EPHA6, EPHB1, ERBB4, ERC1, FAF1, FHIT, FOXA2, FOXP1, FRMPD2, GBE1, GPR158, GPR85, GRIA4, GRIK1, GRM3, GRM7, HDAC9, HECW2, HIP1, HS6ST3, IMMP2L, IMPG1, INTS9, KCND2, KCNH5, KCNMB2, KCNN3, KLF12, LRFN5, LRIG1, MAN1A1, MCC, MRPS23, NCOA7, NEK1, NIBAN1, NKAIN3, NPPC, OCA2, OGDHL, OSBPL10, PAG1, PAPPA2, PAX5, PCTP, PDE11A, PDE2A, PDE4D, PDE7B, PDLIM5, PECAM1, PIP4K2A, PKP4, PLEK2, PLXDC1, PLXND1, PPP1R3C, PREP, PRKCH, PRSS35, RALYL, RFC3, RGS7BP, ROR2, SAMSN1, SCN2A, SETD7, SFPQ, SFTPD, SLC22A14, SLC25A46, SLC26A5, SLC30A9, SLC35F5, SLC40A1, SLC44A5, SMCO4, SNTG1, SPTSSB, SQOR, ST18, ST6GALNAC3, STXBP6, SUPT3H, SYNE2, TBATA, TCAIM, TMEM178A, TNIP1, TPH2, TSPAN11, TTC29, TTC6, TUBA3C, TUSC3, TYRP1, UNC13C, VIT, XKR6, ZNF280D, ZNF438
